Paper: PMC4850128
Source: Rummagene, which extracts columns of genes from supplementary tables. Genes are given as human symbols even where the study used another organism, and not in the table's order.

Column: cbm-13-1-55.nxml--Gene
Caption: **Table 3**  Examples of common hereditary cancer susceptibility genes on NGS panels by cancer type (panel compositions vary between laboratories)Gastrointestinal cancerAPCBMPR1A, SMAD4CDH1EPCAM, MLH1, MSH2, MSH6, PMS2MUTYHPTENSTK11TP53CHEK2Pancreatic cancerBRCA1, BRCA2CDKN2APRSS1ATMPALB2Endometrial cancer
Genes (11): APC ATM CDH1 CDKN2A CHEK2 MUTYH PALB2 PRSS1 PTEN STK11 TP53
